Source: Rummagene, which extracts columns of genes from supplementary tables. Genes are given as human symbols even where the study used another organism, and not in the table's order.

Genes (10): APC ARID1A CDKN2A FAT1 KMT2C KMT2D KRAS PIK3CA PTEN TP53
Column: 41467_2023_36336_MOESM10_ESM.xlsx-S7-Unnamed_0
Caption: driver genes, such as TP53, KRAS, ARID1A, and PTEN (using hypergeometric enrichment, Supplementary Data **7**)  Supplementary Dataset 7

Genes (1338): AADAC AADACL2 AADAT AASS ABCA12 ABCA13 ABCB5 ABCB7 ABCG2 ABHD12 ABRA ABRAXAS1 ACAA1 ACACA ACAD9 ACMSD ACO1 ACSM1 ACTL6A ACTL7B ACTRT1 ACVR2A ADAM2 ADAM21 ADAM29 ADAMTS1 ADAMTS5 ADAMTS6 ADCK2 ADCY1 ADCY8 ADD2 ADGRB3 ADGRF3 ADH1C ADH6 ADTRP AFF2 AGBL1 AGK AGTPBP1 AGTR1 AGTR2 AGXT AHCYL2 AIG1 AKAP10 AKAP7 AKR1B1 AKR1B10 AKR1B15 ALB ALCAM ALDH1L1 ALG13 ALG1L2 ALG5 ALKAL1 ALOX15B ALPK1 ALPK2 AMD1 ANGPT1 ANGPT4 ANGPTL4 ANKRD10 ANKRD30BL ANKUB1 ANXA10 AP4E1 AP5M1 APOBEC3F APOBEC3G APP AQP9 ARAP2 AREG ARG1 ARGFX ARHGAP24 ARHGAP40 ARHGEF7 ARL6IP6 ARL8B ARMH4 ARPP21 ARSJ ASB12 ASB14 ASCC3 ASH2L ATF7IP2 ATG10 ATG5 ATL1 ATP10A ATP11B ATP4A ATP6V0A4 ATP6V1C1 ATP6V1H ATP8A1 ATP8B4 ATR B3GNT7 B4GALNT2 BACH1 BANK1 BCHE BCKDHB BCL11B BDP1 BEX3 BEX5 BMPR2 BRWD3 BTBD3 BTBD9 BTLA C13orf42 C1QTNF3 C3orf70 C4orf17 C4orf46 C4orf51 C5orf22 C6orf118 C7orf25 C8orf33 C9orf72 CA8 CAAP1 CACNA2D3 CADM2 CADPS2 CALB1 CALCR CALCRL CAPN12 CARTPT CASK CATSPERB CATSPERT CAV2 CBLB CBX3 CCBE1 CCDC141 CCDC149 CCDC169-SOHLH2 CCDC178 CCDC200 CCDC71L CCDC85A CCL17 CCL26 CCL4 CCNB3 CCNG1 CCNG2 CCNH CCR1 CCR2 CCR3 CCR4 CCR5 CCR8 CCSER1 CCZ1B CD109 CD226 CD300LB CD70 CD96 CDH10 CDH11 CDH12 CDH18 CDH19 CDH2 CDH8 CDH9 CDIN1 CDY1 CDY1B CDY2A CDY2B CENPI CENPQ CENPU CEP135 CEP78 CEP85L CFAP299 CFAP92 CFAP95 CHD6 CHIC1 CHIC2 CHL1 CHRM2 CHST10 CHSY3 CIMIP2B CIMIP7 CLINT1 CMPK2 CMTM7 CNBD1 CNKSR2 CNOT11 CNOT4 CNOT8 CNTN4 CNTN6 CNTNAP2 CNTNAP4 COBLL1 COL21A1 COL3A1 COL4A6 COL6A5 COMMD1 COMMD5 COPRS COQ2 COX11 COX16 COX17 COX18 COX7A1 COX7B2 COX7C CPA4 CPLANE1 CPO CPQ CPXCR1 CRISP1 CRISPLD1 CRISPLD2 CSMD1 CSMD3 CSNK2A1 CSRNP3 CST1 CST11 CST2 CST7 CSTF2 CT45A1 CT45A8 CTAG1A CTAG1B CTNNA2 CTSB CTSO CTXN3 CWC22 CXCL11 CXCL13 CXCL2 CXCR1 CXCR2 CXCR4 CYB5A CYB5D2 CYP19A1 CYP1B1 CYP2D6 CYP3A7-CYP3A51P CYRIA CYSLTR1 CYSLTR2 DAB2IP DACH1 DACH2 DAP DAPK1 DAPL1 DAZ1 DAZ2 DAZ3 DAZ4 DCAF12L2 DCC DCDC2C DCHS2 DCK DDX18 DDX3Y DEFA5 DEFB105B DEFB112 DEFB128 DEFB130A DEFB130B DEFB131A DEFB136 DEFB4A DEFB4B DEPDC1B DET1 DGKB DHRS2 DHRS4L2 DHX15 DIAPH2 DIO2 DIPK2A DIRAS2 DKK2 DLEC1 DLGAP1 DMAC1 DMD DMRTA1 DNAAF4 DNAH11 DNAJB5 DNAJB9 DNAJC10 DNAJC15 DNAL1 DOK5 DOK7 DOP1A DPP10 DRD5 DSCAM DSEL DSG1 DTWD1 DUSP26 DUSP4 DYNAP EDA EDA2R EDIL3 EDNRB EFCAB5 EFHB EFR3A EGFR EIF1AY EIF2AK2 EIF2S2 EIF4EBP1 ELAC1 ELAVL2 ELF2 ELOVL6 EMB EMILIN2 ENPP1 ENTPD4 ENTREP1 ENY2 EOMES EPHA3 EPHA6 EPHX2 EPM2A ERBB4 ERCC6L ERP44 ERVFRD-1 ERVW-1 ESR1 ETNPPL EVA1A EYA1 EYA4 EYS EZHIP F8A2 FAAH2 FABP7 FAM107A FAM124B FAM133A FAM13A FAM241A FAM3C FAM47A FAM47B FAM86B2 FAM90A10 FAM90A26 FAM90A7 FANCI FANCL FASTKD2 FAXC FBN2 FBXL17 FBXL4 FBXO17 FBXO33 FBXO4 FCAR FCGBP FCN1 FEZ2 FGF10 FGF12 FGF13 FGF16 FIG4 FILIP1 FLRT2 FMNL2 FNDC3A FNIP1 FOXK1 FOXN2 FOXP2 FOXR2 FRG1 FRMD6 FSCB FSTL1 FSTL5 FTMT FUT3 FZD1 G2E3 GAB4 GABRA2 GABRB2 GABRG1 GABRG2 GABRP GAGE12J GALNT11 GALNT13 GALNTL5 GALNTL6 GAP43 GATB GBGT1 GC GCFC2 GCNT1 GDNF GDPD3 GEM GFPT2 GIMAP4 GIMAP6 GJA1 GLIS3 GM2A GMDS GMPR GNPDA2 GOLGA6L10 GP6 GPD1L GPD2 GPM6A GPR101 GPR135 GPR149 GPR22 GPR37 GPX3 GRB10 GRB14 GRIA1 GRIA2 GRIA3 GRID2 GRIK2 GRIN2A GRM1 GRM2 GRM3 GRM8 GRPR GSAP GSR GSTA3 GUCY2F GULP1 GYPC GZMA H2BC9 H4C8 HACE1 HAO1 HCN1 HDDC2 HECTD1 HEMK2 HEPH HERC6 HIF3A HLA-B HLA-DPA1 HLA-DRA HMGCLL1 HMGCS1 HMHB1 HMX1 HOXA1 HP HPGDS HRG HRH1 HS3ST5 HSD17B11 HSD17B4 HSDL2 HSF2 HSFX1 HSFY1 HSFY2 HTR1A HTR1B HTR1E HTR1F HTR2A HTR2B HTR2C HUWE1 HYCC1 ICE1 ICOS IDH1 IDO1 IDS IFNE IFT88 IGFBP3 IGFL3 IGSF10 IGSF23 IGSF5 IGSF6 IL15 IL1RAPL1 IL1RAPL2 IL20RA IL22RA2 IL32 IL34 IL9R ILKAP INHA INHBA INO80 INPP5D INSIG1 INTS6L INTU INVS IP6K2 IPO5 IQCF2 IQCM IRAK1BP1 IRF8 IRX1 ITGA6 ITGB6 ITPRID1 KANTR KATNAL2 KATNBL1 KBTBD12 KBTBD8 KCNE4 KCNH5 KCNH7 KCNH8 KCNJ15 KCNJ3 KCNJ6 KCNK12 KCNK9 KCNN2 KCNU1 KCNV1 KCTD16 KCTD5 KDM4B KDM5D KHDRBS2 KHDRBS3 KIAA1586 KIF15 KIF2A KIF2B KLF8 KLHL13 KLHL4 KLKB1 KLRG2 KRABD3 KRABD5 KYAT1 KYNU LAMA2 LAP3 LAPTM4A LAPTM4B LARGE1 LARP1 LAT LCLAT1 LCN9 LCORL LDB2 LDOC1 LGALS4 LGALS9 LGMN LGSN LHFPL4 LILRB4 LINGO2 LIPH LIPI LMBR1 LMNB1 LMX1B LPA LRFN5 LRP1B LRP2 LRPPRC LRRC3B LRRC61 LRRCC1 LRRFIP1 LRRFIP2 LRRK1 LRRN1 LRRTM1 LRRTM4 LSAMP LSM3 LSM8 LTBP1 LTF LTV1 LY6H LY86 LYG1 LYPD6 LYPLA1 MACC1 MACROD2 MAGEA11 MAGEB17 MAGEB18 MAGEB2 MAGEC2 MAGEC3 MAGEE1 MAGEE2 MAGIX MAGT1 MAN1A1 MANBA MANF MAOA MAP2 MAP3K13 MAP3K2 MAP3K7 MAP4 MAPK10 MAPRE3 MB21D2 MBNL1 MBOAT2 MBOAT4 MC3R MC4R MCF2L2 MCTP2 MDFIC MDFIC2 MDGA2 ME1 MEI4 MEIS2 MEIS3 MEX3C MIER3 MINDY4B MITF MKRN3 MMD MMP16 MMRN1 MMUT MN1 MOBP MOCS1 MOK MPHOSPH10 MPLKIP MPP2 MREG MRPL3 MRPL58 MRPS30 MRPS7 MSH3 MSL2 MSR1 MTAP MTMR12 MTMR8 MUC21 MUC3A MYO16 MYRIP NAA30 NAALADL2 NAF1 NAGK NALF1 NAP1L2 NAP1L3 NAT1 NAT8 NBDY NBEA NCEH1 NCKAP1 NDN NDUFV3 NEK10 NFE2L3 NFU1 NHLRC3 NKAIN2 NKAIN3 NLGN1 NLGN4Y NLRP12 NLRP2B NMBR NMI NNT NOBOX NOCT NOD1 NOL8 NONO NOP16 NOS2 NOX5 NPAP1 NPAS2 NPBWR1 NPR3 NPY NPY2R NRCAM NRF1 NRN1 NRXN1 NSA2 NT5C3A NTMT1 NTRK3 NUBPL NUCLEOLIN NUDT10 NUDT11 NUDT12 NUDT15 NUDT19 NUDT6 NUPR2 OC90 ONECUT1 OPA1 OPRK1 OPRM1 OR11H12 OR1N1 OR4K15 OR5H15 OR5H6 ORC4 OSBPL11 OSTF1 OSTN OTOL1 OTOP1 OTOR OXCT1 OXR1 PABPC4L PAPSS1 PAQR5 PASD1 PBX3 PCDH10 PCDH11X PCDH11Y PCDH18 PCDH19 PCDHAC1 PCLO PCM1 PCNX1 PDCD2 PDE10A PDE1A PDE7A PDGFC PEG10 PELI1 PEX39 PEX5L PF4 PGAP4 PHACTR1 PHOSPHO2 PI4K2B PIAS2 PIEZO2 PIGBOS1 PIK3CG PIP PKHD1 PKIA PKIB PLCL2 PLD1 PLEKHG1 PLG PLN PLSCR2 PLSCR4 PNMA5 PNMA6A PNPLA4 PNPLA8 POLR1F POLR3K POM121L12 PON3 POPDC3 POSTN POT1 POTEA POTEC POU3F4 PPA2 PPARGC1A PPDPFL PPP1R2C PPP2R2B PPP2R3A PPP3CA PPP4R2 PPP4R3C PRAG1 PRDM8 PRIM2 PRKCA PRKD1 PRODH PROKR2 PROS1 PRR16 PRR20E PRR32 PRRG1 PRRT1B PRSS37 PRSS55 PRY PRY2 PSEN1 PSG3 PSMC1 PTGDR PTH2R PUM2 PWWP3B PXDNL PXYLP1 PYGL QPCT RAB2A RAB9B RAD51AP2 RAD54B RAD54L2 RAI14 RANBP17 RANBP3L RANBP6 RAP2A RAP2B RAPGEF1 RASEF RASSF6 RBFA RBFOX1 RBM24 RBM26 RBM43 RBM46 RBMY1D REG1B REG3A REG3G RFTN2 RGS22 RGS6 RHCG RHOBTB3 RHOXF2B RIMS1 RIMS2 RIN3 RIOK2 RIT2 RMP64 RNASE1 RNASE4 RNASE9 RNF125 RNF180 RNF182 RNF213 RNGTT ROBO1 ROBO2 RPA3 RPIA RPL22L1 RPL24 RPRM RPS4Y2 RPS6KA6 RPSA2 RPUSD3 RRAGB RRH RSPO3 RTL4 RTL8A RUNX1T1 S100Z S1PR3 SAGE1 SAMD3 SAMD5 SAMD9L SAP130 SASH1 SATB2 SAYSD1 SCGB3A2 SCIN SCN7A SCOC SDHA SEC14L1 SEC23B SEM1 SEMA3E SEMA5A SEMA6D SEPTIN7 SERINC1 SERPINA7 SERPINE2 SERPINI2 SERTM2 SETMAR SF3B5 SGCD SGPP2 SH3BGRL SH3PXD2B SH3RF1 SH3YL1 SHISA9 SHROOM2 SIAH3 SIX2 SKA1 SLC10A7 SLC15A1 SLC18A1 SLC22A14 SLC22A16 SLC22A2 SLC22A4 SLC24A3 SLC25A36 SLC35B3 SLC35D4 SLC35E4 SLC35F4 SLC38A6 SLC38A9 SLC39A8 SLC52A3 SLC5A7 SLC6A14 SLC8A1 SLC9A9 SLCO3A1 SLCO4C1 SLCO6A1 SLFN5 SLIT2 SLITRK1 SLITRK6 SMAD4 SMARCA2 SMCO1 SMIM14 SMIM19 SMIM30 SMIM31 SMIM40 SMOC2 SMPDL3A SNAI2 SNX16 SNX18 SNX24 SORD SOX14 SP110 SP4 SPACA3 SPAG1 SPAG16 SPANXN1 SPANXN2 SPANXN3 SPANXN4 SPATA16 SPATA31G1 SPATS1 SPCS3 SPHKAP SPIN2A SPIN2B SPIN3 SPIN4 SPINK8 SPMAP2 SPMIP10 SPOCK3 SPP1 SPRY2 SPTLC1 SRD5A2 SSBP1 SSTR1 SSUH2 ST6GALNAC1 ST8SIA2 ST8SIA4 STAC STAG2 STAM2 STARD3NL STEAP4 STING1 STK26 STK31 STK39 STPG2 STPG4 STRIT1 STXBP5L STXBP6 SUB1 SUCLG1 SULT1E1 SV2C SVOPL SYK SYN3 SYNJ1 SYT4 TACR1 TACR3 TAF4B TASL TASP1 TBC1D2 TBC1D23 TBC1D32 TBC1D5 TBCA TBCK TBL1Y TBX22 TCAIM TDP2 TDRD3 TECRL TENM3 TENT5A TENT5D TERB2 TEX10 TEX13C TFAP2B TFPI TGIF2LX TGIF2LY THEM6 THOC2 THSD7A THSD7B TIA1 TIGD4 TINCR TKTL2 TLE1 TLK1 TLR3 TM4SF18 TMC5 TMC7 TMCC1 TMEFF2 TMEM106B TMEM131 TMEM141 TMEM144 TMEM150C TMEM160 TMEM161B TMEM168 TMEM232 TMEM38B TMEM47 TMPRSS11F TMSB4Y TNFRSF21 TNIP2 TNKS TNMD TNPO1 TOGARAM1 TOM1L1 TPP2 TRAM1L1 TRAPPC8 TRDN TRH TRIM24 TRIM32 TRIM36 TRIM37 TRIM61 TRIM9 TRIP11 TRMT44 TRPA1 TRPC5 TRPC7 TRPS1 TSPAN12 TTBK2 TTC14 TUBB8B TUBGCP3 TULP4 TUNAR TUSC1 TUT7 TWSG1 TXNL1 TXNL4A TXNL4B TXNRD2 TYRO3 TYRP1 UBA52 UBE2NL UBE2V2 UBP1 UBR3 UFM1 UGT2A3 UGT2B10 UGT2B15 UGT2B17 UGT2B28 UGT2B4 UGT2B7 UGT3A1 UGT8 ULBP3 UMPS UNC13A UNC13C UNC5D UNC79 URGCP-MRPS24 USH1G USP11 USP25 USP39 USP46 UTRN UTY UXS1 VCX VCY VCY1B VPS54 VPS8 VRK2 VSTM2A VWDE WDR1 WDR35 WDR44 WDR72 WDR91 WFDC12 WFDC3 WFDC8 WHR1 WIPF3 WNT16 WTIP XAF1 XCR1 XYLB YTHDC2 YTHDF3 ZBBX ZBTB11 ZBTB7C ZC2HC1A ZC3H12B ZC3H15 ZC4H2 ZCWPW2 ZDHHC11B ZDHHC14 ZDHHC15 ZFP14 ZHX2 ZKSCAN7 ZMAT3 ZMYM3 ZNF100 ZNF117 ZNF121 ZNF138 ZNF16 ZNF18 ZNF211 ZNF250 ZNF254 ZNF264 ZNF273 ZNF280C ZNF300 ZNF350 ZNF354C ZNF385B ZNF396 ZNF417 ZNF420 ZNF426 ZNF43 ZNF431 ZNF439 ZNF462 ZNF486 ZNF493 ZNF518B ZNF525 ZNF528 ZNF534 ZNF544 ZNF559 ZNF560 ZNF561 ZNF562 ZNF565 ZNF571 ZNF577 ZNF600 ZNF611 ZNF615 ZNF621 ZNF626 ZNF627 ZNF638 ZNF66 ZNF674 ZNF675 ZNF676 ZNF680 ZNF681 ZNF689 ZNF700 ZNF704 ZNF708 ZNF709 ZNF714 ZNF717 ZNF718 ZNF726 ZNF730 ZNF737 ZNF761 ZNF766 ZNF773 ZNF804B ZNF813 ZNF827 ZNF83 ZNF846 ZNF90 ZNF91 ZNF92 ZNF93 ZNF99 ZNHIT3 ZPLD1 ZXDA
Column: 41467_2023_36336_MOESM8_ESM.xlsx-S5-nearest_gene
Caption: genes or single nucleotide polymorphisms (SNPs) (Supplementary Data 3, 4). Specifically, one HERV-H member (chr2:20482666**5**)  Supplementary Dataset 5

Paper: PMC9922274
